Gene lists read by software from the paper's tables and supplementary files (Rummagene). Names were converted to human gene symbols, whatever the organism studied; row order is not kept.

Genes (8): IL17RD FSHB TACR3 FGFR1 PROK2 FGF17 FLRT3 HS6ST1
Column: APM-130-524-s002.xlsx-Metadata_with_results-Heravi_article_ID
Caption: Data S1 Supplementary data, including metadata, read count tables, gene ontology results, and adapter trimming/rRNA depletion statistics  Click here for additional data file

Paper: PMC9545044
